Source: Rummagene, which extracts columns of genes from supplementary tables. Genes are given as human symbols even where the study used another organism, and not in the table's order.

Genes (27): IL2RA IL4I1 ZFP36L1 VNN1 EGR3 TBX21 CPS1 PROX1 OTC IRF4 GATA6 ASS1 IL15 LAG3 TCIM CD80 LOX HGF IRF1 IRF7 PTN CYP26B1 IL10 ISG15 PCK1 TRIB1 HLA-DRB1
Column: fcell-12-1515524.nxml-TABLE_1-Genes

Paper: PMC11751009
